Paper: PMC12307690
Source: Rummagene, which extracts columns of genes from supplementary tables. Genes are given as human symbols even where the study used another organism, and not in the table's order.

Column: 41598_2025_9945_MOESM3_ESM.docx-0-ID
Genes (86): NAA15, TRAF6, FADD, CHUK, BATF2, IKBKB, BRPF3, CTBP1, NAA25, ACTL6B, NFKBIA, DMAP1, NAA20, NAA35, BAG6, NAA11, EP300, APBB1IP, CAMK1, NFKB1, ING5, MBTD1, ACTB, CHD5, ATG5, BEND3, PHF14, AUTS2, DIP2A, NAA80, MORF4L1, RELA, ATAT1, EPC2, MSL3B, MLLT11, KAT7, CPA4, CDY2B, TRADD, ACTBL2, BRPF1, TNFRSF1B, BRD7, NAA60, TNF, CDY1B, BRCA2, MLLT3, AANAT, IKBKG, BLOC1S1, EP400, ARID5A, CDY2A, NAA40, KAT6A, NAA10, ARRB1, CHEK1, ING3, EPC1, BRD1, BRCA1, NAA30, RIPK1, CRTC2, BRD8, NAA16, CLOCK, KAT6B, CTCF, KAT5, ATXN7, MSL3, MRGBP, DIP2B, CREBBP, ACTL6A, KAT2B, TNFRSF1A, ING4, NAA50, MEAF6, SOX4, YEATS2

Column: 41598_2025_9945_MOESM4_ESM.docx-0-variable
Genes (18): TNFRSF1A, CHUK, IKBKG, FADD, EP300, RELA, NFKB1, TNF, TNFRSF1B, RIPK1, TRADD, YEATS2, NAA15, CREBBP, IKBKB, NAA16, TRAF6, NFKBIA
